Source: Rummagene, which extracts columns of genes from supplementary tables. Genes are given as human symbols even where the study used another organism, and not in the table's order.

Genes (233): DEK, HNRNPH1, SMIM11, WDR12, STK17A, DOCK7, EEIG1, ZNF277, KRT10, HMGN5, ATP6V0E1, ZBTB14, ESRP2, GSPT1, MRPL34, TJP1, HNRNPU, ZDHHC13, ZNF207, WDSUB1, ZNF502, TESK1, BMPR1A, TBL3, HYPK, CLTA, VANGL1, CHMP2A, CYB561A3, ZNF428, COMMD10, RPL22L1, AURKB, ALG2, LSR, KLK2, EPB41, BNIP3L, KMT5A, GTF2H2, GULP1, SLAIN1, MKNK2, USO1, RALGPS2, MFHAS1, DIDO1, RPL8, TFPI, NAA20, FOXO3, REEP5, MYO6, IMPDH1, TCEA2, ARFGAP2, RPL23A, TEX2, UBAP2L, CKMT1B, FLNB, WDR18, SERF1B, CHP1, RCOR1, MACROH2A1, RPL4, IRF9, CSNK1E, CHLSN, IFITM1, HTATSF1, TUFT1, GLYR1, POLR2F, RPS14, TMEM248, RAB11FIP2, EXOC7, RBM39, XBP1, BZW1, TRAPPC6A, MINK1, TEX264, PRMT1, LMBRD1, FOXJ3, ZBTB22, PSPH, CD81, SCRIB, MAL2, ZW10, SYT7, UCK1, PCBD1, CDC42, CTNND1, CD47, IL15, SLC25A29, RBM34, MYH10, ARL17B, DDX5, PANK3, SNRPG, LMNA, MRPL49, RAC1, HSPA8, LIMK2, UAP1, DCAF7, PIK3R3, CITED2, DCAF16, UROS, INTS2, RPS24, GREB1, EPB41L5, AGR2, TSC22D3, SLK, COMMD1, RNF170, ETNK1, CYREN, ITGA6, NIPAL3, XRCC6, SP6, FOXM1, CALM3, NOP56, MLPH, FAM216A, CLK2, SEPHS1, LUC7L2, SEC23B, DHX36, PABPC4, CD164, TRABD, EIF5, NF2, ATAT1, CKAP2, RBBP7, SUPT5H, ATP6V0D1, HOXC9, FASN, ACO1, PPHLN1, PFKM, TMEM187, APLP2, AAMP, HMOX2, ACLY, CTBP1, RWDD2B, CBLN2, LIG1, CNDP2, RAP1B, ISYNA1, SCAMP4, VTI1B, RPF2, NCAM2, SSR3, ARPP19, DTNB, PPFIBP2, SSBP4, CBFA2T2, HOXA10, PNPLA3, PHF10, PDP2, ADAMTS1, COX6C, NAALADL2, TLCD5, FHIP1B, BAIAP2, CAMKK1, SLC10A3, AP2M1, NCAPD3, GFPT1, STK25, FKBP11, TAGLN2, MRPL51, OCIAD2, ADAM7, GRINA, MAP3K7, NAP1L1, NT5C3A, MYADM, GUCY1A1, FAH, TIMM9, TRIM22, NAA38, G6PD, DNM2, ALG10B, STIP1, ESRP1, HNRNPL, ZNF862, SMARCE1, ELOVL7, APEH, PCGF2, AMFR, SDHC, NUMB, EIF4A2, SRCAP, WDR33, DNM1L, EPN3, TPRN, ELL3
Column: elife-47678-fig3-data1.xlsx-significant_suppa_events-gene
Caption: predicted 446 ESRP1/ESRP2 regulated alternative splicing events across 319 genes (ΔPSI > 10%, p<0.05) (**Figure 3—source data 1**)  Alternative splicing events identified by Suppa2 (Trincado et al., 2018).446 ESRP regulated alternative splicing events were identified across 319 genes (ΔPSI > 10%, p<0.05)

Genes (234): TRIM22, TRAPPC6A, EXOC7, VANGL1, LUC7L2, ELOVL7, SCAMP4, WDR18, CITED2, XBP1, CLTA, ARL17B, FOXJ3, SERF1B, NAP1L1, REEP5, TJP1, ZNF502, TMEM248, PCGF2, WDR12, HOXC9, ALG2, AP2M1, UROS, STIP1, TEX2, INTS2, GREB1, DIDO1, LMNA, BMPR1A, PFKM, MRPL51, ADAMTS1, NT5C3A, GUCY1A1, ZNF428, NF2, MRPL49, SSBP4, CBFA2T2, SLAIN1, DCAF16, HSPA8, CTBP1, EIF4A2, RAP1B, TUFT1, MYO6, SSR3, LMBRD1, ACLY, NAALADL2, CALM3, HYPK, FASN, TIMM9, IL15, EEIG1, GLYR1, MLPH, MYADM, RPF2, ZNF277, COMMD10, PANK3, GSPT1, BAIAP2, GULP1, AAMP, CKAP2, PPHLN1, ATP6V0D1, CD81, MFHAS1, WDSUB1, OCIAD2, TEX264, CD164, NAA20, HOXA10, ZNF207, CHMP2A, MRPL34, FHIP1B, POLR2F, SNRPG, UBAP2L, PHF10, MKNK2, ARFGAP2, ZBTB22, KLK2, NOP56, DNM1L, MAP3K7, TFPI, IFITM1, SMARCE1, ESRP1, MACROH2A1, NAA38, ZBTB14, LIMK2, CHP1, LIG1, NCAM2, DTNB, SMIM11, PPFIBP2, MINK1, ISYNA1, RCOR1, ELL3, IMPDH1, SUPT5H, DCAF7, XRCC6, RBM39, EPN3, NUMB, MYH10, IRF9, RPL8, ITGA6, COMMD1, KMT5A, PNPLA3, FAM216A, FLNB, RBM34, CYB561A3, CAMKK1, SDHC, RPS14, TMEM187, FOXO3, RAC1, CSNK1E, TAGLN2, SLC10A3, TESK1, ATAT1, MAL2, TRABD, PRMT1, SCRIB, EPB41L5, CDC42, HNRNPU, SYT7, RBBP7, SP6, VTI1B, ZDHHC13, UAP1, EPB41, KRT10, FKBP11, STK25, ESRP2, TBL3, USO1, BZW1, G6PD, RWDD2B, HMOX2, PRRC2B, CBLN2, RPL22L1, GFPT1, AURKB, APEH, PCBD1, RNF170, GRINA, CTNND1, RPL4, STK17A, ALG10B, FOXM1, SRCAP, BNIP3L, EIF5, APLP2, TSC22D3, HNRNPH1, FAH, CKMT1B, NIPAL3, RPS24, TCEA2, DNM2, ATP6V0E1, CNDP2, PABPC4, DOCK7, CHLSN, AMFR, ACO1, GTF2H2, HTATSF1, ZNF862, DHX36, TPRN, NCAPD3, ADAM7, SEPHS1, RAB11FIP2, SLC25A29, DDX5, PDP2, DEK, ARPP19, ETNK1, UCK1, AGR2, CD47, CLK2, RALGPS2, SLK, COX6C, HNRNPL, TLCD5, RPL23A, SEC23B, HMGN5, PIK3R3, PSPH, CYREN, LSR, WDR33, ZW10
Column: elife-47678-fig3-data1.xlsx-significant_suppa_events-symbol

Genes (43): MLPH, RALGPS2, FLNB, INF2, MAGI1, ADAM7, ACSF2, MINK1, UAP1, WNK1, NUMB, SLC37A2, FN1, MYO1B, GRHL1, TCIRG1, APLP2, DNM1L, MAP3K7, CEACAM1, MYH10, MYO6, ENAH, ADAM15, ARHGEF12, ZNF207, DOCK7, SLK, OSBPL3, KIF13A, ARHGEF11, TUFT1, EXOC7, CTNND1, RPS24, ARFGAP2, RAC1, ITGA6, EPN3, MBNL1, EIF4A2, TRIP10, VPS39
Column: elife-47678-fig3-data2.xlsx-HeatMap-Unnamed_0
Caption: sets of siRNAs directed against ESRP1 and ESRP2 or control siRNAs (Figure 3 and **Figure 3—source data 2**)  Details of 44 experimentally validated ESRP1/ESRP2 target exons identified within prostate cancer cell lines.Gene names (column A) are shown next to PSI levels detected under different experimental conditions (columns B-P). In columns B-P red cell shading indicates increased exon inclusion; blue shading indicates decreased exon splicing; the white cells labelled NA indicate these conditions were not analysed; and the white cells labelled 0 indicate no change in splicing was detected. Patterns of splicing in the PRAD dataset (Saraiva-Agostinho and Barbosa-Morais, 2019) between tumour as compared to normal tissue (Tumour versus normal, column Q); whether there was any correlation in the PRAD dataset (Saraiva-Agostinho and Barbosa-Morais, 2019) between splicing inclusion or exclusion of the exon with time to biochemical recurrence of the tumour (column R); the p value associated with the pattern of splicing shown in column Q (T-test p-value (BH adjusted), column S); and the difference from the median pattern of inclusion (Δ median PSI, column T) or expression in normal versus prostate tumour tissue in the PRAD cohort (Saraiva-Agostinho and Barbosa-Morais, 2019); the coordinates of the alternative event on hg38 (Alternative event 1 (HG38), column U) and hg19 (Alternative event 1 (HG19), column V); and the forward (column W) and reverse (column X) primers used to detect the alternative event using RT-PCR

Paper: PMC6788855
